Paper: PMC8940286 (part 1 of 3)
Source: Rummagene, which extracts columns of genes from supplementary tables. Genes are given as human symbols even where the study used another organism, and not in the table's order.

Column: Table_7.xlsx-predicted_genes-Unnamed_2
Caption: clusters. The list of genes ontology of cluster 1 until 6 are included in ‘**Data S7**  Click here for additional data file
Genes (184): ABCB7, ABCD3, ADGRB3, ADGRF5, AGO1, AGO4, AHDC1, ALCAM, AMER1, AP4E1, APC, ARFIP1, ARL6IP1, ASPH, ATP11A, ATP4B, ATP6AP2, ATXN1, B4GALT5, BARHL2, BCL2L11, BCLAF3, BICC1, BRPF1, BTBD3, C1GALT1, CABP7, CAND1, CANX, CBLB, CCDC6, CCKBR, CCT6A, CDK19, CDK5R1, CLCN6, CNTN4, COL2A1, CUL5, DCP2, DDAH1, DEDD, DIPK2A, DLGAP1, DMXL1, DNMT1, DNMT3A, DYRK1B, ELAVL2, ELAVL4, EOGT, ESRRG, EYA3, FBXL19, FERRY3, FLT1, FMR1, FXR1, GADD45A, GPR137C, GTF2H1, HLA-DQB2, HNRNPA2B1, HNRNPM, HOXC8, HPS5, IGF1, IL15, INHBB, INTS6, ITGA11, ITGA5, ITGA9, JARID2, JMY, KLF5, KLF6, KRT76, LEPROTL1, LIPA, LRP2, MACIR, MAFB, MAP3K9, MED12L, MEIS1, MEOX2, MITF, MLLT10, MMD, MMP15, MNT, MTF1, MXD1, MYO9A, NAA15, NEURL4, NFAT5, NHS, NOG, NOL4L, NOVA1, NPEPL1, NPTN, NPTX1, NRP1, NUP58, OBI1, OSBPL11, OTUD4, OTX2, PCCB, PDS5A, PHAX, PIGA, PIK3C2A, PITPNM2, PLAC8L1, PNPLA6, PPP6R1, PRKAA1, PRNP, QKI, RAB34, RANBP17, RASSF8, RC3H2, RHD, RIMS2, RMND5A, ROBO1, ROCK1, RUBCN, S1PR1, SESTD1, SIGLEC8, SIK1, SLC24A3, SMS, SNAP91, SNN, SNX3, SOS1, SOS2, SRSF11, SSR1, STOX2, SZRD1, TANC1, TBL1XR1, TEK, TEKT4, TET2, TGFA, TGFB2, TGIF2, THOC1, TMED7, TMEM52B, TMEM54, TMEM9B, TNRC6A, TNRC6C, TOMM70, TRAK2, TRIP12, UBN2, UCP3, UHMK1, UNC79, USP33, USP48, USP6, VCF1, VCF2, WDFY4, XPO4, YTHDC2, YWHAB, ZDHHC17, ZDHHC7, ZNF100, ZNF274, ZNF821

Column: Table_7.xlsx-predicted_genes-Unnamed_3
Caption: clusters. The list of genes ontology of cluster 1 until 6 are included in ‘**Data S7**  Click here for additional data file
Genes (81): ABCB7, ADGRB3, AGO4, ARFIP1, ARK2N, ARL8B, ARRDC3, ATP6AP2, B4GALT5, BARHL2, C1GALT1, CABP7, CCDC144A, CCDC6, CCT6A, CDC14A, CDK5R1, CLCN6, CTSA, DCP2, DDX6, ELF5, EOGT, FBXO28, GADD45A, GLRX5, HLA-DQB2, HOMER1, INO80, ITGA9, KAT7, LYSMD2, MACIR, MAFB, MDM4, MEOX2, MITF, MMD, MMP15, MRAS, MTMR9, MXD1, NPEPL1, NPTN, NRAS, OBI1, OTX2, PHAX, PIGA, PNRC2, PPP1R10, PPP6R1, PRNP, PTPRA, QKI, RAB34, RTN4, S1PR1, SAMTOR, SMIM12, SNN, SNX27, SNX3, SOS1, SOS2, SPRYD7, ST8SIA3, STX3, SZRD1, TGFA, TMED7, TMEM266, TMEM54, TNRC6A, UBAP2L, USP48, USP6, WDR20, WDR47, ZDHHC7, ZNF274

Column: Table_7.xlsx-predicted_genes-Unnamed_4
Caption: clusters. The list of genes ontology of cluster 1 until 6 are included in ‘**Data S7**  Click here for additional data file
Genes (181): A4GNT, ABCB7, ACVR1, ADAM22, ADAMTS19, ADGRB3, ADGRF5, AGFG1, AGO4, AKAP1, ANGEL2, AP4E1, ARHGAP21, ARHGEF12, ARL6IP1, ARL8B, ATG14, ATP11A, ATP4B, ATP6AP2, B4GALT5, B4GALT6, BAZ2B, BCL2L11, BICC1, BMP3, BTAF1, BTBD3, C1GALT1, CABP7, CAND1, CBLB, CCDC6, CCT6A, CDC14A, CDH20, CDK19, CDK5R1, CLCN6, COL4A1, CS, CYB5R4, CYTH3, DCP2, DDX6, DENND4C, DICER1, DMXL1, DNMT1, DOCK6, E2F7, EOGT, EPN2, ERBB3, ERRFI1, ESR1, ESRRG, EYA3, F3, FAM168B, FAM43A, FBN1, FXR1, GADD45A, GLRX5, GMFB, GPM6A, GRID2, GTF2H1, HBS1L, HECW2, HOMER1, HOXC8, INHBB, INO80, ITGB8, JARID2, JMY, KAT7, KCTD16, KIAA0232, KIAA1217, KLF6, KMT2A, KRT76, LBR, LDLR, LEPROTL1, LIPA, LMTK2, LRP2, MACIR, MAP2K1, MAP3K9, MED12L, MEOX2, MMP10, MMP15, MRGPRX3, MTCL1, MXD1, NCKIPSD, NEURL4, NFAT5, NHS, NPEPL1, NPTN, NPTX1, NR2C2AP, NRP1, OSBPL11, PHF20, PHF3, PIGA, PIK3C2A, PITPNM2, PLAA, PNPLA6, POU3F2, PPP1R10, PPP6R1, PRKCZ, QKI, RAB34, RALBP1, RANGAP1, RASSF8, RBM24, RC3H1, RMND5A, RNF38, ROBO1, ROBO2, RPS6KA5, S1PR1, SECISBP2L, SESN2, SESTD1, SGCB, SIK1, SKIDA1, SLC24A3, SLC25A44, SMS, SNAP91, SNN, SNX27, SOS2, SPTY2D1, SRSF11, STARD13, SYNJ1, SZRD1, TANC1, TBC1D8, TENT2, TGFA, TGIF2, TMED7, TMEM170A, TMEM63B, TMEM9B, TNRC6A, TNRC6C, TXNIP, UBE2D3, UHMK1, USP33, VCF1, VPS37A, VSIG1, WDR47, WNT1, XPO4, YTHDC2, YWHAB, ZDHHC17, ZDHHC23, ZDHHC7, ZFYVE26, ZNF804A

Column: Table_7.xlsx-predicted_genes-Unnamed_5
Caption: clusters. The list of genes ontology of cluster 1 until 6 are included in ‘**Data S7**  Click here for additional data file
Genes (220): ABCA1, ABCB7, ACVR1, ADAMTS5, ADGRB3, ADGRF5, AGFG1, AGO1, AGO4, AHDC1, AKAP1, ALCAM, ARFIP1, ARHGAP21, ARHGEF12, ARK2N, ARL6IP1, ARL8B, ARRDC3, ASPH, ATP11A, ATP2B4, ATP6AP2, ATP8A1, ATXN1, B4GALT5, B4GALT6, BACH2, BCL2L11, BHLHE41, BTAF1, BTBD3, C1GALT1, CAND1, CANX, CCDC6, CCT6A, CDC14A, CDK19, CDK5R1, CHD1, CLCN3, CLCN6, CNR1, CNTN4, CPEB4, CUL5, CYB5R4, DCP2, DCUN1D4, DDAH1, DDX6, DENND4C, DIPK2A, DMXL1, DNMT1, DOCK6, DYNLL2, E2F3, E2F7, ELF5, EOGT, EPS15, ERBB3, ERRFI1, ESR1, ESRRG, FAM168B, FAM184A, FBN1, FBXO28, FBXO33, FEZ2, FMR1, FXR1, GDF6, GLRX5, GMFB, GPATCH8, GPCPD1, GPM6A, GTF2H1, HECW2, HOMER1, HOXC8, IL6ST, INHBB, INO80, ITGA5, ITGB8, ITSN2, JARID2, JMY, KAT7, KIAA0232, KIAA1217, KLF4, KLF6, KMT2A, LDLR, LMTK2, LRP2, LRRC41, LYSMD2, MACIR, MAFB, MAP3K4, MAP3K9, MDFIC, MED12L, MEOX2, MGAT4A, MIER1, MITF, MLLT10, MMD, MMP15, MNT, MPPED2, MRAS, MTCL1, MTF1, MTMR12, MTMR9, MXD1, NCOA1, NHS, NOG, NOL4, NPTN, NPTX1, NR2C2AP, NRAS, NRP1, OBI1, OSBPL11, OTUD4, PDE4D, PDIA3, PHACTR2, PHAX, PHF3, PIGA, PLAA, PNPLA6, PNRC2, PPP1CB, PPP1R10, PPP6R1, PRICKLE2, PRKAA1, PTEN, QKI, RAB12, RAB14, RAB34, RALBP1, RASSF8, RBM24, RELCH, RICTOR, RMND5A, RNF38, ROBO1, ROBO2, ROCK1, RPS6KA5, RSBN1L, RTN4, S1PR1, SBF2, SESTD1, SIK1, SIX4, SKP1, SLC2A1, SMAD2, SMS, SNAP91, SNN, SOS2, SOX11, SRPK2, SRSF11, SSR1, ST18, STX3, SYNJ1, SZRD1, TAF4, TBL1XR1, TCF7L2, TEAD1, TGFA, TMED7, TMEM63B, TMEM9B, TNRC6A, TNRC6C, TRAK2, UBE2D1, UBE2W, UCP3, UHMK1, USP33, USP48, USP6, VCF1, VMP1, WDR20, WDR47, XPO4, YPEL3, YWHAB, ZBTB18, ZCCHC2, ZDHHC17, ZFYVE26, ZNF217, ZNF274

Column: Table_7.xlsx-predicted_genes-Unnamed_8
Caption: clusters. The list of genes ontology of cluster 1 until 6 are included in ‘**Data S7**  Click here for additional data file
Genes (18): ANKRD40, ATP7A, CHIC2, CYLD, DLL1, DNAI7, GPATCH8, HNRNPC, LUC7L3, PILRB, PROX1, PTPRD, RBM46, RNF145, RPS6KB1, SATB2, USP32, ZNF430

Column: Table_7.xlsx-predicted_genes-Unnamed_10
Caption: clusters. The list of genes ontology of cluster 1 until 6 are included in ‘**Data S7**  Click here for additional data file
Genes (20): ATF1, CENPK, CYP1B1, DLL1, EDEM1, IRF2BPL, LUC7L3, MRPL35, NOL4, PAN3, PLAGL2, PLP1, PRKACB, RBM27, RMI1, RPS6KB1, RSPO2, SGIP1, SYNC, TRIM50

Column: Table_7.xlsx-predicted_genes-Unnamed_11
Caption: clusters. The list of genes ontology of cluster 1 until 6 are included in ‘**Data S7**  Click here for additional data file
Genes (39): ADCYAP1R1, CCDC71L, CCDC91, CENPK, CHIC2, CHSY1, CPEB4, CYP1B1, DLL1, DPP8, EIF6, IL17RD, LRP6, LUC7L3, NOL4, NPEPPS, NPR3, NRXN3, OLIG3, PIAS2, PLAGL2, PLP1, PRKCA, PTPRD, RAPGEF6, RC3H1, RMI1, SEMA3A, SLC17A7, SMG1, SNX18, STRN3, SYNC, SYS1, TLE4, USP15, VAMP4, YTHDF3, ZNF644

Column: Table_7.xlsx-predicted_genes-Unnamed_14
Caption: clusters. The list of genes ontology of cluster 1 until 6 are included in ‘**Data S7**  Click here for additional data file
Genes (39): ADCY7, BACH1, BCL11A, CD163L1, CMTM6, DOK4, FGF9, GALNT16, GPR161, GYS1, IGFBP5, IRGQ, KATNBL1, LCOR, LDLR, LHX2, LRP4, LRRC15, MMD, NAIP, NIPBL, PDGFRA, PLEKHG7, PPTC7, RNF170, RNF19A, SCARB2, SIX1, SNX12, SNX16, TMEM260, TSSK2, TTC31, WNT9A, YOD1, YTHDC2, ZBTB10, ZNF608, ZNF800

Column: Table_7.xlsx-predicted_genes-Unnamed_15
Caption: clusters. The list of genes ontology of cluster 1 until 6 are included in ‘**Data S7**  Click here for additional data file
Genes (26): BAG2, BAX, C1R, CORO2A, EGR2, EPB41L2, FBXO45, FGF9, HDGFL3, KATNBL1, KLF9, LHFPL2, LRAT, MMD, MSMP, NFE2L2, NPL, PSRC1, SNX2, TMEM115, TSPAN12, TSSK2, WASF1, WNT9A, YOD1, ZNF800

Column: Table_7.xlsx-predicted_genes-Unnamed_16
Caption: clusters. The list of genes ontology of cluster 1 until 6 are included in ‘**Data S7**  Click here for additional data file
Genes (37): ABHD5, ADAMTS5, ANKFY1, ANKRD42, BACH1, BCL2, BMP2, CAPN1, DLST, DOK4, EGR2, EPB41L2, FBN1, GALNT16, HDAC7, IPO7, KAT2B, KATNBL1, KLF9, LHFPL2, MMD, NDUFA12, NFE2L2, NPR3, NUCKS1, PRDM1, RNF19A, ROR1, SBNO1, STRADB, TMEM177, TSC22D2, TSSK2, WASF1, WDFY3, YOD1, ZNF800

Column: Table_7.xlsx-predicted_genes-Unnamed_17
Caption: clusters. The list of genes ontology of cluster 1 until 6 are included in ‘**Data S7**  Click here for additional data file
Genes (221): AARS1, ABCA1, ABRAXAS2, ADAM10, ADAM9, ADAMTS5, ADCY6, ADGRL2, AMER2, ANKFY1, ANKIB1, ANKRD12, ANO6, ARHGAP19, ARL15, ATG14, ATOSA, B3GNT2, BACH1, BAG2, BAZ2B, BCL11A, BCL2L1, BCL2L2, BCL9, BEND4, BIRC6, BMP2, C1R, CALU, CAMK2N1, CAND1, CAPN1, CCNYL1, CDK17, CELF1, CELF2, CEP63, CERCAM, CORO2A, CSNK1G3, CTCF, CUL3, DAG1, DCUN1D3, DNM3, DPP10, DPYSL2, DTNA, EGR2, EIF4G2, ELAVL2, EPB41L2, ERBB4, ERBIN, ERC2, FADS1, FBN1, FBXO45, FCHO2, FGF9, FLRT2, FOXN2, FOXP2, FRS2, FXR1, GALNT16, GLI3, GLRX5, GNG12, GPR161, GPR85, HAND2, HDAC4, HDAC7, HNRNPH3, HS2ST1, HSPA13, HSPA4L, IGF1R, IGFBP5, IPO7, JAG1, KAT2B, KATNBL1, KBTBD2, KIF1B, KLF6, KLF9, KLHL5, LAMC1, LAMP2, LCOR, LHFPL2, LHX2, LMNB1, LRAT, LRP4, LSM14B, LYSMD3, MARK1, MED13, MINPP1, MIPOL1, MMD, MOB1B, MPP2, MSMP, MTSS1, MYCBP2, MYO10, NAA20, NCKAP1, NCOA1, NCSTN, NFAT5, NFE2L2, NLK, NPL, NUCKS1, NUFIP2, NUMBL, OGT, OSTM1, OTULINL, PAFAH1B2, PALM2AKAP2, PAX9, PBRM1, PDE7A, PDGFRA, PEDS1-UBE2V1, PFN2, PGP, PHACTR2, PHF6, PITX2, PLEKHG3, PPARGC1A, PPP1CC, PPP1R12A, PPP1R9A, PPTC7, PRDM1, PRR14L, PRRG1, PTBP3, PTP4A3, RAB10, RALA, RALGPS1, RALGPS2, RAN, RAP1B, RAP2B, REST, RFX7, RGMB, RIC1, RIC8B, RLIM, RNF19A, RPS6KA3, SATB2, SBNO1, SCRN1, SEC22C, SEL1L, SEPTIN2, SHROOM3, SIAH1, SLAIN1, SLC2A1, SLC30A5, SLC38A2, SLC6A6, SLC71A1, SLF2, SLMAP, SMARCC2, SNX2, SNX27, SOX4, SP4, SPOCK1, SPRED1, SRCAP, STC2, STK3, STRADB, SULF1, SYS1, TAF9B, TBC1D12, TEAD1, TGFBR1, TIMM23, TJP1, TMEM123, TMEM260, TRMT61B, TSC22D2, TSPAN12, TTK, TTYH3, TULP4, UBE2V1, UBR5, VCPIP1, VEGFA, VEZF1, WASF1, WDFY3, WEE1, WNK4, YES1, YOD1, ZBTB10, ZHX1, ZNF652, ZNF800

Column: Table_7.xlsx-predicted_genes-Unnamed_21
Caption: clusters. The list of genes ontology of cluster 1 until 6 are included in ‘**Data S7**  Click here for additional data file
Genes (6): CAMTA1, CCT5, GNG12, MYC, NDUFA2, PEG10

Column: Table_7.xlsx-predicted_genes-Unnamed_22
Caption: clusters. The list of genes ontology of cluster 1 until 6 are included in ‘**Data S7**  Click here for additional data file
Genes (9): ANKRD13C, CPSF6, CREM, GNG12, NADK2, NETO2, PAX9, USP7, ZBTB34

Column: Table_7.xlsx-predicted_genes-Unnamed_23
Caption: clusters. The list of genes ontology of cluster 1 until 6 are included in ‘**Data S7**  Click here for additional data file
Genes (24): ADAM10, ANKRD13C, APLP2, ARID4B, CCT5, CPSF6, DNAJC6, DPY19L3, GNG12, KCNA1, KMT5B, KPNA1, LRP8, LSM14B, MARCKS, PPARGC1A, STAG2, TANC2, TRPS1, TSHZ3, UBE2L3, USP7, ZBTB34, ZDHHC9

Column: Table_7.xlsx-predicted_genes-Unnamed_26
Caption: clusters. The list of genes ontology of cluster 1 until 6 are included in ‘**Data S7**  Click here for additional data file
Genes (82): AGO3, ARB2A, ARF1, ARL5B, ATRX, ATXN3, BRD3, BTBD7, C2orf15, CALM2, CAMTA1, CD109, CDK14, CLMN, COL19A1, CRIM1, CYB5B, DACH1, DCP1A, DDX46, DGKH, DPY19L1, ERVW-1, FAM117B, FAT3, FMR1, GCLM, GCNT2, GFRA1, GIT2, HELLS, HNRNPH3, HOOK3, KCNMB2, KIAA1549, KNL1, KSR2, LIN7A, MON2, MOSPD2, MRPL30, MSL2, NUFIP2, PAN3, POU2F1, PPP2CA, PROX1, PSMD11, PTPRF, RBMS3, RFX7, RGS17, RNF212, SEZ6L, SH3GLB1, SIRT1, SKIL, SLC35F1, SLC44A1, SLC8A1, SLC9A6, SMIM14, SNTB2, SPDYE1, SPIN1, SREK1, ST6GAL2, STAG2, STIM2, SUB1, TEAD1, TFAP2B, TIMP3, TMTC2, TNRC6B, TRA2B, TRAF3, U2SURP, YPEL2, ZBTB44, ZNF726, ZNF738

Column: Table_7.xlsx-predicted_genes-Unnamed_27
Caption: clusters. The list of genes ontology of cluster 1 until 6 are included in ‘**Data S7**  Click here for additional data file
Genes (74): AJAP1, APOF, ASB11, ATG12, ATP8A1, BRI3, C21orf91, C2orf15, CACNA2D1, CDK6, CFHR2, CHSY1, COL19A1, CT47B1, CXCL1, DCUN1D1, DTWD2, EID2B, EIF5A2, FAM9C, FAXC, FBXO30, FZD3, GABRA4, GABRG1, GPR31, GPR63, GRIN2B, GSTA1, GSTA5, HDIP1, IFT20, IKZF2, IMPG2, INTU, KCNJ6, KLRF1, KRTAP4-5, KRTAP9-6, LIN7C, MAF, MOB1B, MRPL30, NBEAL1, NFIA, PAN3, PCK1, PGAP1, PMAIP1, POU2F1, PRKG1, PRP4K, RBM33, RBM7, REL, RSRP1, SCAI, ST8SIA4, TBX20, TMED2, TNRC6B, TRA2B, TRIM60, TRIP13, TUBD1, UBE2W, VAPB, VMA21, XKR4, YPEL2, ZBTB37, ZC3HAV1L, ZNF460, ZNF66

Column: Table_7.xlsx-predicted_genes-Unnamed_28
Caption: clusters. The list of genes ontology of cluster 1 until 6 are included in ‘**Data S7**  Click here for additional data file
Genes (345): AAK1, ABCA1, ADAM10, ADAMTS5, ADH1B, ADNP2, AEBP2, AFAP1, AGGF1, AIMP1, ANGPT1, ANKFY1, ANKRD13C, ANKRD44, APBB2, ARB2A, ARID4B, ARK2N, ARPC2, ASB11, ATG14, ATP13A3, ATRX, BAG4, BBX, BCLAF1, BPIFC, BRD3, C1D, C21orf91, C22orf23, C3orf70, C5orf24, C6orf62, C9orf72, CA8, CADM2, CAMSAP1, CAND1, CAPRIN2, CAPS2, CCNH, CD164, CD1C, CDC42SE2, CDK6, CDKL5, CEP112, CERS6, CFAP97, CHD1, CHL1, CHMP5, CHSY1, CLASP2, CLCN3, CLDN10, CLNK, CMTM4, CNMD, CNOT7, CNTLN, COL19A1, COL5A2, CORO2B, CPA6, CPEB3, CPSF2, CREB1, CRIM1, CUL3, CUX1, CWC22, CXCL10, CYYR1, DACH1, DCC, DCLK1, DCP1A, DCUN1D2, DDX17, DGKH, DLEU7, DLX2, DNA2, DNAJB4, DNAJC8, DTWD2, EFNA5, EID2B, EIF4E3, EIF5A2, ELAVL4, ELF1, EMCN, ENOX2, ETNK1, EXOC5, FAM199X, FAM8A1, FAM91A1, FAXC, FBXO30, FBXO6, FGD4, FGF13, FHIP2A, FLT3, FMR1, FNDC3B, FRMD4A, GABRA4, GALNT1, GALT, GAN, GCLM, GCN1, GCNT2, GDI2, GFRA1, GIT2, GNA13, GOLPH3L, GPM6A, GPR12, GPR19, GPR63, GRB10, GRIA3, GSTCD, GTF2H2, GTF2H2C, GTF3C4, HECW1, HNRNPLL, HOOK1, HOOK3, HTR1D, HYCC2, IFNA16, IFT20, IFT81, IGFBP5, IKZF2, ING1, IRS1, IRS2, IST1, ITGB8, KAT2B, KBTBD3, KBTBD8, KCNB1, KCNMB4, KCNN3, KIAA0232, KIAA1217, KIF26B, KIF5B, KLF8, KLHL42, KMT2C, KPNA1, KPNA3, KPNA4, KRTAP26-1, KRTAP4-5, LACTB, LARP1B, LEPROT, LGR4, LIMS1, LIN7A, LMOD3, LRP12, LRP1B, LRP6, LRRC8A, LRRC8B, LYSMD2, MAGI3, MAP4, MAP4K5, MAPK1IP1L, MARCHF6, MBNL3, MCM6, MED14, MEIS2, METAP1, MGAT2, MIB1, MLH3, MRE11, MRPL30, MRTFB, MTCL2, MYEF2, MYSM1, MYT1, NAP1L4, NAV1, NCOA3, NCOA5, NETO1, NFAT5, NFXL1, NHS, NIPA1, NLN, NR3C1, NR6A1, NUFIP2, P2RY14, PAK3, PALS1, PAN3, PAQR9, PAXIP1, PBRM1, PCDHB12, PCDHB7, PCGF6, PCMTD2, PDE1C, PDE3A, PDE7A, PGAP1, PGR, PHC3, PHF6, PIH1D2, PIK3C2A, PLEKHM3, POTEF, PPEF2, PPIG, PPP2CA, PPP4R1, PRKG1, PRRC2B, PRTG, PSIP1, PSMD12, PTBP3, PTPN4, QKI, R3HDM1, RAB26, RAB30, RAB5IF, RAG1, RAI14, RALGAPA2, RAPGEF6, RAPH1, RBM26, RBM8A, RBMS3, RBPJ, RC3H1, RD3L, RDH11, RFX7, RGS7BP, RHOH, RO60, ROBO2, SBNO1, SCAI, SCN7A, SELENOI, SH3GLB1, SIX4, SLC25A46, SLC30A7, SLC35F1, SLC38A11, SLC8A1, SLC9A6, SMG1, SMU1, SNTB2, SNX3, SNX6, SP4, SPAG9, SPIN1, SPRY2, SPX, SREK1, STAG2, STIM2, SUB1, SUMO1, TAC1, TAF5L, TBC1D9, TBL1XR1, TEAD1, TENT2, TENT5A, TEX14, TFCP2L1, TLK1, TLR7, TMCC3, TMED2, TMED7, TMEM106B, TMEM117, TMEM170B, TMEM215, TMPO, TMTC2, TMX4, TOX3, TP53INP1, TP63, TRA2B, TRAF3, TRPS1, TUBD1, U2SURP, UBP1, UNC119, USP3, USP37, UTRN, VIT, WDR48, XYLT1, YAP1, YPEL2, YTHDF3, ZBTB20, ZBTB24, ZBTB41, ZBTB44, ZFAND5, ZFHX3, ZNF519, ZNF704, ZNF827, ZSCAN5A

Column: Table_7.xlsx-predicted_genes-Unnamed_29
Caption: clusters. The list of genes ontology of cluster 1 until 6 are included in ‘**Data S7**  Click here for additional data file
Genes (164): ADAM10, ADAMTS5, AEBP2, ANKIB1, ANKRD13C, ARB2A, ARID4B, ATG14, ATRX, BAG4, BBX, BTBD7, C1D, C21orf91, CALN1, CAMTA1, CAPRIN1, CCND2, CDK14, CDK6, CHL1, CHSY1, CLASP2, CNIH1, COL19A1, CPSF2, CRIM1, CTDSPL2, CUL3, CWC22, CYRIA, DACH1, DAZAP2, DCLK1, DCP1A, DCUN1D1, DDX46, DDX6, DMXL1, DNA2, EIF5A2, ETNK1, EXOC5, FAM117B, FAM91A1, FAT3, FBXO6, FGF13, FHIP2A, FMR1, FNDC3B, FXR1, GABPA, GALNT1, GIT2, GNA13, GNB1, GOLPH3L, GRIA3, HELZ, HLF, HNRNPA2B1, HNRNPC, HNRNPH3, HNRNPU, HOOK3, IRS2, IST1, KAT2B, KBTBD8, KCTD12, KHDRBS2, KIAA0232, KIAA1217, KMT2C, KPNA4, LARP1B, LRP6, MARCHF5, MED14, METAP1, MPPED2, MRTFB, MSL2, MYT1, NAA50, NHS, NR3C1, NRP1, NUFIP2, PAFAH1B1, PAG1, PAN3, PAQR9, PAXIP1, PBRM1, PCDH11X, PCDH11Y, PCDH19, PDE7A, PDS5B, PHF6, PLEKHA5, PLPPR4, PPP2CA, PPP6R3, PRKG1, PTBP3, PTEN, PURB, RAI14, RBM47, RBMS3, RMND5A, ROBO1, ROBO2, ROCK1, SERBP1, SEZ6L, SH3GLB1, SIRT1, SIX4, SLC30A7, SLC8A1, SLC9A6, SMARCAD1, SNTB2, SP4, SPAG9, SPIN1, SPRED1, SREK1, ST8SIA4, STAG2, STIM2, SUB1, SYDE2, SYT11, TAF5L, TAOK1, TEAD1, TENT2, TENT5A, TLK1, TMED2, TMEM106B, TMEM117, TMTC2, TP53INP1, TP63, TRA2B, TRAF3, TRIM2, TRPS1, U2SURP, UBN2, UBP1, USP3, XYLT1, YPEL2, YTHDF3, ZFAND5, ZFHX3, ZFY

Column: Table_7.xlsx-predicted_genes-Unnamed_31
Caption: clusters. The list of genes ontology of cluster 1 until 6 are included in ‘**Data S7**  Click here for additional data file
Genes (179): ABHD13, ABI2, ADAMTS6, AK4, ALKBH5, AP3M1, ARF1, ARFIP1, ARHGAP5, ARL8B, ARMCX2, ARPP19, ATG2B, ATL3, ATXN1, BHLHE41, BLCAP, BMPR1A, BRWD3, CAPRIN1, CBX5, CD47, CDK13, CDK6, CEP120, CHIC1, CNKSR2, CNOT6, COPS2, CPD, CREB3L2, CREB5, CUX1, DHX15, DNAJC10, DNER, E2F7, EBF2, EEF1AKMT2, EFS, EIF4E3, ELL2, EMB, ENAH, ESRRG, EXO1, FAM199X, FEM1B, FHIP2A, FOXP2, GCG, GLIS3, GMCL1, GRIN2B, GSPT1, GTF2A1, HECTD2, HELZ, HIVEP2, HLTF, HNRNPF, HOXA5, HSPH1, IGF1R, IL6ST, IRAK3, IRF6, KDSR, KIAA1958, KITLG, KPNB1, LCOR, LHFPL3, LIMCH1, LMO3, MAP3K7, MAP7, MAPDA, MAPK1IP1L, MIB1, MIER3, MINDY2, MINDY3, MLLT3, MMP16, MSI2, MSRB3, MXD1, N4BP1, NALF1, NAT1, NCDN, NFATC2IP, NFATC3, NFIA, NIN, NR3C1, NUFIP2, NXT2, ONECUT2, PAN3, PARP8, PBX3, PCDH19, PCDHA1, PCDHA10, PCDHA11, PCDHA12, PCDHA13, PCDHA2, PCDHA3, PCDHA4, PCDHA5, PCDHA6, PCDHA7, PCDHA8, PCDHAC1, PCDHAC2, PDLIM5, PHF1, PLPPR1, PLXNC1, PNN, POLR1B, POPDC1, PPP1R12B, PPP2R2C, PPP4R1, PRCP, QKI, RAB11A, RAB18, RAB3GAP2, RAD9A, RAP1A, RBFOX2, RBMS2, RBPJ, RC3H2, RGS9BP, RIT1, RO60, SASH1, SECISBP2L, SLC5A3, SLC9A2, SMURF2, SOD2, SPOPL, SREK1, SRSF7, STUM, SUGT1, TGOLN2, TMEM106B, TMEM255A, TMEM47, TNKS2, TNRC6B, TPM3, TRAPPC2L, TRAPPC8, TRIM52, TSC1, UBE2D3, UMAD1, XPO1, YOD1, ZBTB21, ZBTB37, ZC3H12C, ZFHX3, ZFP91, ZHX1, ZNF117, ZNF281, ZNF430, ZNF708, ZNG1A

Column: Table_7.xlsx-predicted_genes-Unnamed_32
Caption: clusters. The list of genes ontology of cluster 1 until 6 are included in ‘**Data S7**  Click here for additional data file
Genes (14): ETFA, GABRP, HECTD2, KITLG, NABP1, NXT2, PBX3, PLPPR1, POLR1C, RGS9BP, SDHD, STARD4, TRIAP1, UMAD1

Column: Table_7.xlsx-predicted_genes-Unnamed_33
Caption: clusters. The list of genes ontology of cluster 1 until 6 are included in ‘**Data S7**  Click here for additional data file
Genes (122): ABHD13, ACTL6A, ADAM28, AFF4, ARFIP1, ARL8B, ARPP19, BLCAP, BNC1, BNIP3, BOD1L1, BRWD3, C6orf118, CD274, CD96, CDK13, CDK6, CDKL5, CEMIP2, CERT1, CNKSR2, CNTNAP5, COMMD3-BMI1, CPD, CREB5, CXCL14, CYLD, DCP1A, DDX54, DHDDS, DLX1, DUSP16, DYNC2H1, EIF2D, ELL2, ENTPD4, EOGT, ESRRG, FAM91A1, FIGN, GCG, GNAI1, GNS, GPBP1, GSPT1, GSPT2, HECTD2, HELZ, HIPK3, HSPA4, HYCC2, IDS, IPO5, ITGB1, JPT2, KITLG, KLF13, LMO3, LRRTM1, MAGI1, MEX3B, MINDY2, MLF1, MLLT3, MTDH, NALF1, NCK1, NPAS2, NRP1, NUFIP2, NXT2, ONECUT2, PAN3, PBX1, PBX3, PCDH19, PCDHA1, PCDHA10, PCDHA11, PCDHA12, PCDHA13, PCDHA2, PCDHA3, PCDHA4, PCDHA5, PCDHA6, PCDHA7, PCDHA8, PCDHAC1, PCDHAC2, PCMTD1, PDE1C, PIK3CA, PLPPR1, PLXNC1, RAB14, RAI2, RASA1, RBM24, RBPJ, RIT1, RNF185, SDHD, SERF1A, SERF1B, SGCB, SH2B3, SMNDC1, SPOPL, TFAP2B, TGOLN2, TMEM108, TMEM47, TMEM64, TRIAP1, UBR3, UMAD1, VEPH1, YOD1, YWHAH, ZBTB44, ZNF281

Column: Table_7.xlsx-predicted_genes-Unnamed_34
Caption: clusters. The list of genes ontology of cluster 1 until 6 are included in ‘**Data S7**  Click here for additional data file
Genes (176): ABHD13, AGFG1, AK4, AKT3, ALKBH5, ANKRD52, AP3M1, ARFIP1, ARL8B, ARPP19, ATRX, AZIN1, BMPR1A, BOD1L1, CAPRIN1, CD274, CDH2, CDH20, CDK13, CDK6, CNKSR2, CNOT7, COPS2, CPD, CREB3L2, CREB5, CRKL, CYTH1, DAB2, DAG1, DAZAP1, DBN1, DESI2, DHX15, DNER, DPY30, EIF2B1, ELL2, EMC7, ENAH, ENTPD4, ESRRG, ETFA, ETV1, EYA1, FAM117B, FHIP2A, FUS, GMCL1, GNAI1, GPBP1, GSPT1, HECTD2, HELZ, HEY1, HIVEP2, HLTF, HOXA10, IDE, IGF2BP3, IPO7, IRF6, JMY, KCNS3, KDM7A, KITLG, KLF13, KLF5, KLHL14, KLHL15, KLHL36, LMO3, MAPK1, MED21, MEX3B, MIER1, MIER3, MINDY3, MLLT3, MMP16, MN1, MSI2, MTDH, MXI1, MYL12A, N4BP1, NABP1, NCAPD3, NDRG3, NONO, NPAS2, NR2C2, NRP1, NXT2, ONECUT2, PAK5, PAN3, PBX3, PCDHA1, PCDHA10, PCDHA11, PCDHA12, PCDHA13, PCDHA2, PCDHA3, PCDHA4, PCDHA5, PCDHA6, PCDHA7, PCDHA8, PCDHA9, PCDHAC1, PCDHAC2, PFKM, PHF1, PLEKHA5, PLPPR1, PLXNC1, POLR1C, POPDC1, PPM1B, PRKAG2, RAB11A, RAB18, RAB3GAP2, RAC1, RAI2, RAP1A, RASA1, RBM24, RCN2, RGS9BP, RIT1, RNF185, SATB2, SCOC, SEC63, SEMA3A, SERINC3, SH2B3, SHTN1, SLC10A3, SMARCD2, SOX4, SPOPL, SREK1, SRP19, SRSF7, STAG2, SUSD6, SYNGR2, TENT4B, TGOLN2, TMEM106B, TMEM108, TMEM255A, TMEM47, TMEM64, TPD52L2, TPM3, TRIAP1, TSC22D4, UMAD1, USP15, VIM, VLDLR, WLS, WWC2, XPO1, YOD1, YWHAH, YWHAQ, YWHAZ, ZC3H12C, ZNF281, ZNF652

Column: Table_7.xlsx-predicted_genes-Unnamed_36
Caption: clusters. The list of genes ontology of cluster 1 until 6 are included in ‘**Data S7**  Click here for additional data file
Genes (262): ABI2, ACVR2A, ACVR2B, AGO1, AGO4, AHCYL2, AKAP12, AKT3, ALG3, AMER1, AMOTL1, ANO3, AP2B1, APLN, ARFGEF1, ARHGAP20, ARL10, ARL2, ARL3, ASB1, ASH1L, ASPNAT, ATG14, ATL2, ATP13A3, ATRIP, ATXN7L3, BCL2L2, BCL7A, BORCS6, BTRC, C1orf21, C2orf42, CACUL1, CADM1, CASK, CCDC179, CCNE1, CCNF, CCNT2, CD2AP, CD80, CDAN1, CDK17, CENPT, CFAP45, CHAC1, CHD2, CHORDC1, CHRD, CHRNA10, CHRNE, CNKSR3, CNOT6L, COBLL1, COL12A1, COP1, CPEB2, CPEB3, CTTNBP2, DCAF8, DCLK1, DDX3X, DDX3Y, DLEU7, DLL1, DMPK, DNAJB4, DNHD1, DPAGT1, DYNC1I1, DYNLRB1, DYRK1B, E2F3, E2F7, EDA, ELOVL6, ESPL1, EXOC5, FAM91A1, FASN, FBXO21, FCGRT, FGF2, FGFR1, FOSL2, FUZ, FZD10, GAREM1, GFAP, GGA3, GRM7, HAS2, HGH1, HSPA4L, IFT70A, INO80C, INSR, IPO4, IPO7, IPPK, ITSN2, KCNT1, KCTD8, KDSR, KIF1B, KLHDC8B, KRTAP4-4, LATS2, LITAF, LMBR1L, LRIG1, LRIG2, LRP1B, LRP2, LRP6, LTBP3, LTBP4, LY9, MAMSTR, MAP2K1, MAP3K4, MAPK8, MED26, MGAT4A, MGST2, MINK1, MKNK1, MMS19, MNT, MOB4, MORC4, MT1G, MT1H, MT1X, MT2A, MTMR3, MYB, MYL6, MYT1L, N4BP1, NECTIN1, NEK10, NOS1, NRBP1, NT5DC1, OMG, OTOP3, OXSM, PAFAH1B2, PAPPA, PCMT1, PEDS1-UBE2V1, PEX13, PHACTR2, PHF19, PID1, PIP4P2, PLAG1, PLPP1, PLSCR4, POU2F1, PPP1R11, PPP2R1A, PPP6C, PRDM4, PROM2, PRRC2C, PTPN3, PTPN4, PTPRD, PURA, RAB4B, RAPGEFL1, RARS1, RASSF5, RBM12, RBM6, RBMS1, RECK, RETREG2, REV3L, RIC1, RNF10, RNF111, RNF123, ROR1, RPL14, RPLP0, RPP25, RPS6KA3, RSPO3, SALL1, SCOC, SEH1L, SEL1L, SEMA6D, SHOC2, SIPA1L2, SKI, SLC11A2, SLC12A2, SLC13A3, SLC20A2, SLC25A22, SLC9A6, SLC9A8, SLIT2, SMAD7, SMPD1, SMURF1, SOX6, SPDYE1, SPDYE3, SPRYD3, SREK1, SSR1, STK33, STRIP1, SUCO, SYPL1, SYT3, SYT4, TBPL1, TENM2, TGIF2, TICRR, TLK1, TLL1, TM6SF1, TMEM100, TMEM255A, TNFSF13B, TOGARAM1, TRANK1, TUBA4A, TXNRD3, UBE2Q1, UBE2V1, UBE4B, UBFD1, UBN2, UBR3, UNC80, USP15, USP25, USP9X, VEGFA, WDFY4, WDR19, WEE1, WNT3A, WNT7A, WWC1, XRCC5, ZACN, ZBTB34, ZBTB46, ZHX3, ZNF654, ZNF773, ZSWIM3
